Paper: PMC6695478
Gene lists read by software from the paper's tables and supplementary files (Rummagene). Names were converted to human gene symbols, whatever the organism studied; row order is not kept.

Column: 13361_2019_2271_MOESM4_ESM.xlsx-Munka1-Gene_name
Caption: of sampling error. The 293 peptides included in our experiment are listed in Table **S1**  (XLSX 39 kb)
Genes (152): ACTA2, ACTG1, ADAR, ADD3, AHNAK, AKR1C4, ALB, AMBP, ANXA1, APEX1, APLP2, APOA1, APOBR, APP, ARID3A, ATP5F1A, CALD1, CAPRIN1, CASP14, CDC42EP4, CHGA, CHGB, CIRBP, CKAP4, CLU, CNN1, CNP, COL17A1, COL1A1, COL6A1, CRNN, CRYAB, CSE1L, CTNND1, CYS1, DCLK1, DDX21, DDX3X, DES, DPYSL3, DYNC1LI2, EEF1A1, EIF3A, EIF4H, EMILIN2, ERMN, F2, FBN1, FGA, FGB, FLG, FLG2, FLNA, FN1, GAPDH, GFAP, GPM6A, GSN, HBA1, HBB, HNRNPA1, HNRNPA2B1, HNRNPA3, HNRNPC, HNRNPK, HNRNPL, HNRNPM, HNRNPU, HSD17B1, HSP90AA1, HSPA5, HSPG2, IDH3B, IGSF8, INA, KHSRP, KRT15, KRT17, KRT19, KRT20, KRT4, KRT5, KRT6A, KRT6B, KRT7, KRT8, LMNA, LSP1, LUM, MAP1B, MAP2, MAP7D1, MBP, MDK, MYH13, MYH2, MYH8, MYH9, MYL1, NONO, NRGN, NSFL1C, NUCLEOLIN, PARP1, PDS5A, PIGR, PKM, PLEC, PLIN1, PLIN3, POSTN, PPIA, PRDX1, PRKDC, PRPF40A, PTMA, RBM10, RBMX, RNF213, RPL15, RPL5, RPL8, RPS10, RPS7, SEPTIN4, SEPTIN7, SEPTIN8, SF3B3, SLC12A1, SLC1A2, SLC2A1, SRSF4, STAT1, TAF15, TAGLN, TAGLN2, TCEAL6, TG, TINAGL1, TJP2, TPM2, TPPP, TPPP3, TPR, TRA2B, TUBA3E, TUBA4A, TUBAL3, TUBB2A, TUBB4B, UBA1, VIM
